Paper: PMC10731612
Source: Rummagene, which extracts columns of genes from supplementary tables. Genes are given as human symbols even where the study used another organism, and not in the table's order.

Column: mmc1.docx-0-Protein
Caption: Supporting information
Genes (13): ARG1 ARG2 ASL ASS1 GLS GLS2 GLUD1 GLUL NAGS OAT OTC SLC25A13 SLC25A15
